Source: Rummagene, which extracts columns of genes from supplementary tables. Genes are given as human symbols even where the study used another organism, and not in the table's order.

Genes (24): CCL2 CCR8 CD163 CD19 CD2 CD3D CD3E CD68 CD79A FOXP3 GATA3 HLA-DPA1 HLA-DPB1 HLA-DQB1 HLA-DRA IL10 IL13 MS4A4A STAT1 STAT4 STAT5A STAT5B STAT6 VSIG4
Column: ijms-24-02762.nxml--Gene_Markers
Caption: the GEPIA database. MRPL12 was negatively correlated with the majority of these gene markers (**Table 4**)  Correlation between MRPL12 and related gene markers of immune cells in GEPIACD3DCD3ECD2CD19CD79ACCL2CD68IL10CD163VSIG4MS4A4AHLA-DPB1HLA-DQB1HLA-DRAHLA-DPA1BCDA-1 (CD1C)BDCA-4 (NRP1)CD11c (ITGAX)T-bet (TBX21)STAT4STAT1IFN-γ (IFNG)TNF-α (TNF)GATA3STAT6STAT5AIL13FOXP3CCR8STAT5BTGFβ (TGFB1)

Paper: PMC9917664
